Source: Rummagene, which extracts columns of genes from supplementary tables. Genes are given as human symbols even where the study used another organism, and not in the table's order.

Genes (20): N4BP3 KARS1 HOXB1 MAML1 CLCNKB PHLPP2 MYO15A LRP2 POLE DNAJB4 PTGR3 CHST15 KRTAP10-9 NEUROD1 CD44 ADGRV1 SH3PXD2B GJB2 OPA1 TMC1
Column: 41431_2021_913_MOESM2_ESM.xlsx-Sheet1-Gene_refGene; 41431_2021_913_MOESM2_ESM.xlsx-Sheet1-Gene_knownGene; 41431_2021_913_MOESM2_ESM.xlsx-Sheet1-Gene_ensGene
Caption: Of the rare ARNSHI variants that were identified (Supplementary Table **1**)  Supplementary Table 1

Genes (21): SH3PXD2B MAML1 CD44 MYO15A POLE DNAJB4 GJB2 KARS1 PTGR3 PHLPP2 ADGRV1 HOXB1 KRTAP10-9 COL15A1 OPA1 NEUROD1 OTOG N4BP3 LRP2 CLCNKB TMC1
Column: 41431_2021_913_MOESM2_ESM.xlsx-Sheet1-Gene_refGeneWithVer
Caption: Of the rare ARNSHI variants that were identified (Supplementary Table **1**)  Supplementary Table 1

Paper: PMC8738740
